Paper: PMC12815719
Gene lists read by software from the paper's tables and supplementary files (Rummagene). Names were converted to human gene symbols, whatever the organism studied; row order is not kept.

Column: fimmu-16-1715216.nxml-Table_1-MCC; fimmu-16-1715216.nxml-Table_1-DMNC; fimmu-16-1715216.nxml-Table_1-MNC; fimmu-16-1715216.nxml-Table_1-Degree
Genes (10): MED13 CD48 MRPS14 MED21 GZMA XCL1 MCEMP1 KLRF1 SH2D1B RGS18

Column: fimmu-16-1715216.nxml-Table_1-EPC
Genes (10): SH2D1B MED13 GZMA XCL1 CD48 OSTC MCEMP1 OST4 KLRF1 MED21
